Paper: PMC11952924
Source: Rummagene, which extracts columns of genes from supplementary tables. Genes are given as human symbols even where the study used another organism, and not in the table's order.

Column: VMI2025-3041254.nxml-Table_1-Gene
Genes (8): ACACB, ACTB, ANGPTL4, BDKRB1, DNAJC12, MCM2, MCM3, SLC6A12

Column: 3041254.f1.xlsx-Hoja1-external_gene_name
Genes (1273): AAGAB, AAMDC, AARS2, AASS, AATF, ABAT, ABCA12, ABCC9, ABCE1, ABHD10, ABHD4, ABHD6, ABI3BP, ABL2, ACACB, ACAD11, ACADL, ACAT1, ACMSD, ACO1, ACSBG1, ACSM5, ACSS2, ACTN1, ADAM20, ADAMTS17, ADAMTS3, ADAMTS8, ADAMTS9, ADAP1, ADCY1, ADGRG2, ADGRG6, ADGRL3, ADI1, ADM, ADRA2C, AGTRAP, AHCTF1, AIFM1, AKAP19, AKAP9, ALDH1A3, ALDH3A2, ALDOB, ALG12, ALG5, AMDHD1, ANAPC4, ANGPTL4, ANKRD13D, ANKRD16, ANKRD2, ANKRD33B, ANKRD39, ANKRD66, ANXA13, AP1G1, AP1S1, AP1S2, AP2A2, AP3B1, AP3S2, AP4E1, APELA, APOA1, APOA4, APOA5, APOB, APOC3, APOLD1, APOOL, AQR, AREG, ARHGAP26, ARHGAP42, ARIH1, ARIH2, ARL4A, ARPC1A, ARPP19, ARRDC3, ARRDC4, ARSB, ARSI, ART5, ARVCF, ASMTL, ASNSD1, ATAD5, ATF3, ATF4, ATG13, ATG9B, ATIC, ATP13A3, ATP2A2, ATP2B1, ATP5ME, ATP5MF, ATP5MG, ATP8B3, ATRIP, ATXN10, AXL, B3GALT5, B3GNT5, B4GALT2, B4GALT3, BACH2, BAG3, BAIAP2, BARD1, BAZ2A, BCAR1, BCL7B, BCL9, BCLAF3, BDKRB1, BEST3, BGLAP, BHLHE40, BIN2, BKGD, BLVRA, BMAL1, BORCS6, BRCA1, BRD2, BRPF1, BSG, BUB1B, BUD13, C14orf132, C1QTNF1, C1QTNF8, C1R, C1S, C1orf53, C22orf39, C3orf18, C5, C7, CA10, CA2, CA6, CACNA1S, CACNB1, CADM1, CALCA, CAMLG, CANX, CAPN2, CAPZA2, CARD10, CARHSP1, CASP3, CASTOR1, CAVIN1, CBX4, CCDC149, CCDC32, CCDC40, CCDC80, CCDC82, CCL19, CCL5, CCND1, CCNY, CCSER2, CCT2, CCT4, CCT5, CCT7, CD14, CD164, CD247, CD28, CD36, CD63, CD99L2, CDC16, CDC34, CDC45, CDCA7, CDCA7L, CDCP1, CDH1, CDH5, CDK6, CDKN2B, CDT1, CENPC, CENPF, CENPK, CEP112, CEP192, CEP78, CFAP298, CHAC1, CHAF1A, CHAF1B, CHCHD10, CHCHD2, CHCHD3, CHD1, CHMP2A, CHORDC1, CHTF8, CIB2, CIDEC, CLCC1, CLDN3, CLMN, CLMP, CLN8, CLTC, CNIH1, CNPPD1, CNTN6, COCH, COG5, COMMD2, COMT, COPB1, COPE, COPS4, COQ10A, COQ10B, CORO7, COX14, COX5B, COX6A1, COX6C, COX7B, COX7C, COXFA4, CP, CPAP, CPNE9, CPSF4, CPT1A, CREB3L2, CREB3L3, CREBL2, CRISP2, CRYZL1, CSDE1, CSE1L, CSF1R, CSRP1, CTAGE1, CTDSP1, CTNNB1, CTSA, CUL5, CYB561D2, CYP1A1, CYP1A2, CYP2W1, DARS1, DAZAP2, DBNDD2, DCAF13, DCDC2, DCLK2, DDC, DDI2, DDIT4, DDR2, DDTL, DDX10, DDX18, DDX24, DDX60, DECR2, DENND2D, DERL1, DGKA, DGKE, DHRS7, DHRSX, DHTKD1, DICER1, DIO2, DIP2B, DLG5, DMAC2L, DNAJA4, DNAJB1, DNAJB4, DNAJB5, DNAJB9, DNAJC10, DNAJC12, DNAJC6, DNMT3A, DOK2, DPEP2, DPP10, DPP4, DPYSL2, DSCC1, DSG2, DTL, DUOX2, DUS1L, DYNLT3, E2F1, E2F8, ECH1, EDA, EDC3, EDNRA, EEF1AKMT1, EEF1D, EEF2, EEF2K, EEPD1, EFCAB10, EFL1, EGFR, EGR1, EHBP1, EIF1, EIF2S3, EIF3E, EIF3G, EIF3M, EIF4B, EIF4H, EIF5B, EIF6, EIPR1, ELAPOR2, ELF3, ELL, ELL2, ELOVL5, ELP1, EML3, EMP2, ENOX1, ENPP6, ENPP7, ENTPD5, EOMES, EP300, EPAS1, EPB41L4A, EPHA1, EPHB1, EPN3, ERBB3, ERICH3, ERMN, ERN1, ERP44, ESS2, ESYT1, EXOSC1, EXOSC5, EXT2, EXTL3, EZR, F11R, F13A1, FA2H, FAAP100, FADS2, FAM234A, FAM241A, FAM53A, FAM8A1, FANCC, FARP2, FARSB, FASTKD2, FASTKD4, FBF1, FBP2, FBXL15, FBXL18, FBXW7, FECH, FERRY3, FETUB, FFAR4, FGA, FGB, FGD4, FGF12, FGF14, FGF23, FGFR1, FGFRL1, FGG, FHIP1B, FICD, FIGNL1, FILIP1L, FIS1, FITM2, FLOT2, FMC1, FMNL2, FMO4, FOS, FPGS, FRMPD4, FSBP, FSCN2, FST, FUBP3, FUT4, FZD3, FZD4, FZR1, G6PC1, GAA, GAB2, GADD45B, GADD45G, GALE, GALNT1, GATB, GATM, GBE1, GCC1, GCH1, GCN1, GCNT1, GCNT2, GDA, GDAP2, GDF6, GEN1, GFM1, GFPT2, GFUS, GGACT, GINS2, GJC3, GLCCI1, GLT1D1, GNLY, GNPNAT1, GNPTAB, GPATCH8, GPC5, GPD2, GPNMB, GPR155, GPR173, GPR34, GPRIN2, GPX1, GPX2, GPX4, GRB7, GRHL1, GRIA1, GRIN2C, GRPR, GSAP, GSPT2, GTPBP1, GUCY1A2, GZMA, GZMM, H1-0, H1-10, H3C10, HACD2, HACD3, HADHA, HADHB, HAL, HAT1, HAUS3, HAUS6, HAUS8, HAX1, HBA1, HBEGF, HCCS, HCLS1, HDAC4, HDX, HEATR1, HEATR3, HEBP1, HELLS, HGF, HGFAC, HGH1, HIBCH, HK1, HLCS, HMGCL, HMGCS2, HMGN5, HNRNPA1, HNRNPA3, HPGD, HRH2, HS1BP3, HS6ST3, HSD17B10, HSF2BP, HSPA2, HSPB8, HSPB9, HSPH1, HTR1D, HYAL3, HYI, HYOU1, ICA1, ID2, ID3, ID4, IDE, IER5L, IFI6, IFIT5, IFITM5, IFRD1, IFT25, IFT52, IGDCC4, IGFBP5, IHH, IL11RA, IL12B, IL1R1, IL22RA1, IL33R, IL7R, INF2, ING1, INHBC, INHBE, INTS10, IP6K2, IPO11, IPO8, IQSEC1, ISY1, ITFG1, ITGAV, ITGB5, ITGB6, ITPR3, ITSN1, JAG1, JDP2, JMJD6, JUN, KANK4, KBTBD11, KBTBD13, KCNE4, KCNJ16, KCNJ4, KCNK5, KCTD16, KIAA1143, KIAA1671, KIF3C, KIFAP3, KLF10, KLF6, KNG1, KNL1, KNTC1, KPNA1, LARGE2, LARS1, LARS2, LCAT, LCT, LDLRAD4, LEPROT, LIMA1, LIMK1, LIPA, LIPT2, LMBR1L, LMNB1, LMTK1, LONRF3, LOXL3, LPAR1, LPAR3, LPCAT1, LPCAT3, LRGUK, LRP2, LRP4, LRPPRC, LRRC39, LRRC8B, LSS, LTA4H, LTBP2, LUC7L, LYAR, LYN, LZTS2, LZTS3, MAB21L2, MAD2L1, MAFF, MAFG, MAFK, MAN1C1, MAN2A1, MAOB, MAP10, MAP1LC3A, MAP1LC3B, MAP2K3, MAP2K6, MAP7D2, MAP9, MAPK12, MAPK9, MAPKAPK2, MAPKBP1, MAPRE3, MARCKSL1, MARCO, MARVELD3, MASP2, MATCAP1, MBL2, MCM10, MCM2, MCM3, MCM4, MCM5, MCM6, MCTP1, MDM2, ME1, MEA1, MED1, MED13L, MED29, MEF2D, MEIOB, MEST, METTL13, METTL21A, MFSD2A, MGST1, MIB2, MICAL2, MID1IP1, MIGA2, MINPP1, MIS12, MISO1, MKNK2, MLEC, MMACHC, MMD, MME, MMS22L, MOCOS, MOCS1, MPHOSPH10, MPI, MRPL42, MRPS2, MSC, MSL1, MT-CO2, MT-CO3, MT-CYB, MTBP, MTDH, MTHFD2, MTPAP, MTX3, MUSK, MVD, MYBBP1A, MYCL, MYL6, MYLK, MYO10, MYO9A, MYOM1, N4BP2, NAA15, NAA50, NAALADL2, NAB2, NADK2, NANP, NAT10, NBR1, NCALD, NCAM1, NCAPD2, NCKAP1, NDC1, NDUFA13, NDUFA2, NDUFAF7, NDUFB2, NDUFB3, NDUFB6, NDUFS5, NDUFS7, NDUFV1, NEDD1, NEK3, NEMF, NEMP1, NFE2L1, NFIA, NFYC, NHEJ1, NHERF2, NIM1K, NIPAL4, NIPSNAP1, NKAPL, NKD1, NKIRAS2, NLGN3, NLRC3, NMNAT1, NOC3L, NOG, NOLC1, NOP53, NPC2, NPTXR, NQO2, NR0B1, NR1D1, NR1D2, NR2F1, NR3C2, NRDC, NSA2, NSUN2, NT5M, NTMT2, NTNG2, NUCB2, NUCKS1, NUDCD1, NUDT15, NUDT6, NUMB, NUP37, NUP93, NVL, NXPE3, OASL, OAZ2, OCLN, OGT, ORC4, ORC5, OTUD1, OTUD7B, P2RX2, PA2G4, PABIR2, PABPC1, PACSIN2, PARP1, PARVB, PATL2, PBLD, PBXIP1, PCBP4, PCF11, PCK1, PCMTD1, PCNA, PDCD11, PDCD6IP, PDGFD, PDIA2, PDIA4, PDK2, PER3, PEX14, PFDN4, PFDN6, PFKFB3, PGAP4, PGLS, PHF12, PHF13, PHF14, PHOSPHO1, PI4K2A, PI4KA, PIBF1, PIGA, PIGP, PIK3IP1, PIK3R3, PIK3R4, PIN4, PIP5K1B, PITRM1, PKP1, PLA2G3, PLA2G4A, PLCD1, PLCG2, PLD1, PLD5, PLEKHA5, PLEKHB2, PLEKHM3, PLPP3, PLPP5, PLPP6, PMPCA, PNRC2, POGLUT1, POLA1, POLD3, POLR2F, POLR3B, POT1, PPARD, PPARG, PPDPF, PPDPFL, PPEF2, PPP1R3B, PPP1R3C, PPP1R3G, PPP2R5C, PPP6R2, PPTC7, PRDM4, PRDM5, PREP, PRIM2, PRKCD, PRKCQ, PROK2, PRORP, PRPF19, PSKH1, PSMC3IP, PSME3, PSPH, PTCH1, PTGER2, PTGER3, PTGER4, PTGR2, PTPN12, PTPN21, PTPRU, PUM2, PWP1, PYROXD2, QDPR, QPRT, R3HCC1L, R3HDM2, RAB33B, RAB3A, RAB3IL1, RAB40B, RAB40C, RAB6A, RAB9A, RABL3, RAD51, RAD51C, RAD54L, RAN, RANBP9, RAP1GAP, RARA, RARS1, RASA4B, RASL11B, RASSF6, RASSF7, RB1CC1, RBBP6, RBL1, RBM19, RBM34, RBM38, RBP4, RBPJ, RCAN2, RCBTB2, RDH11, RDX, RECK, RER1, RETSAT, RFC1, RFC3, RGS1, RGS8, RHAG, RHBDF1, RHOB, RHOBTB1, RHOU, RIF1, RILPL2, RIMBP2, RMC1, RMDN3, RNASEH2B, RND3, RNF11, RNF149, RNF166, RNF6, RPA1, RPA2, RPL12, RPL14, RPL19, RPL21, RPL22, RPL22L1, RPL23, RPL29, RPL35, RPL36AL, RPL39L, RPLP1, RPN2, RPS11, RPS17, RPS23, RPS24, RPS28, RPS29, RPS3, RPS6KB1, RRM1, RRM2, RRP9, RSL1D1, RSRP1, RTCB, RUBCNL, RUSC1, RXRG, SAG, SAMD11, SAMHD1, SAMTOR, SASH1, SAT1, SBSPON, SCFD2, SCG3, SCIN, SCUBE2, SDAD1, SDC1, SDF2, SDK2, SEC22B, SEC23A, SEC61A1, SEC63, SEL1L, SELENOI, SEMA4G, SEMA7A, SEPSECS, SERF2, SERINC3, SERPINA10, SERPINH1, SESN2, SESN3, SETDB2, SETX, SF3B5, SFT2D2, SGMS1, SGSM1, SH2D1A, SH3BGRL, SH3KBP1, SH3RF2, SHANK3, SHC1, SHH, SHLD2, SIK1, SIK3, SIN3A, SIPA1L2, SIRT1, SIRT6, SKA3, SKI, SLBP, SLC10A7, SLC12A7, SLC13A2, SLC16A1, SLC16A5, SLC16A6, SLC18A1, SLC19A1, SLC19A2, SLC1A1, SLC22A15, SLC22A4, SLC25A14, SLC25A22, SLC25A30, SLC25A33, SLC25A39, SLC25A6, SLC26A1, SLC26A9, SLC2A1, SLC2A11, SLC2A12, SLC2A13, SLC2A5, SLC2A9, SLC35A3, SLC35B1, SLC35E4, SLC38A2, SLC38A7, SLC38A9, SLC39A10, SLC44A3, SLC4A10, SLC5A3, SLC5A8, SLC6A12, SLCO1A2, SLCO4A1, SMC6, SMO, SMTN, SMU1, SMYD1, SNAPC5, SNCG, SNRPB2, SNX10, SNX5, SOCS2, SOS2, SOX9, SPATA13, SPATA20, SPECC1L, SPHK1, SPINK7, SPIRE1, SPIRE2, SPNS2, SPON2, SPPL3, SPRY2, SQSTM1, SRF, SRGAP3, SRGN, SSB, SSR1, ST3GAL1, ST3GAL5, ST6GAL1, ST7, STAM, STARD13, STAT4, STAT5A, STBD1, STIL, STIMATE, STK11, STK16, STMN1, STRIP2, STT3B, STX8, STXBP6, STYX, SUCNR1, SULT1B1, SUMF1, SUPT3H, SVIL, SYCP1, SYDE2, SYNDIG1L, SYNPO, SYPL1, SZRD1, TAF10, TAGLN2, TAL1, TANGO6, TARS3, TBC1D31, TBC1D32, TBL1XR1, TBX1, TBX6, TCEA2, TCEA3, TCF3, TCF7L2, TCIRG1, TCN2, TCP11X2, TCTN2, TDP1, TENM2, TENT4B, TENT5A, TENT5B, TEPSIN, TESK1, TFDP2, TFRC, THAP4, THAP5, THEM4, THSD7B, TIMCC, TIMD4, TIRAP, TK1, TKTL1, TLCD4, TLE3, TLL1, TLN2, TLR2, TLR3, TLR5, TM2D2, TM6SF1, TM9SF3, TMC5, TMEM123, TMEM131, TMEM132B, TMEM154, TMEM200A, TMEM45B, TMEM63C, TMEM64, TMEM9, TMT1A, TMTC1, TMTC2, TNFAIP2, TNFAIP8, TNNI3K, TOX3, TP53INP1, TPD52, TPP1, TPPP2, TPT1, TRAM1L1, TRAPPC10, TRIM2, TRIM65, TRMT61A, TRPA1, TRPM5, TSHB, TSPAN4, TSPO2, TSSC4, TTC27, TTC29, TTC9, TTLL13, TWF1, TXNDC12, TXNRD1, TXNRD3, TYMS, UBA52, UBALD1, UBALD2, UBE2J1, UBE2QL1, UBE4A, UCHL5, UFL1, UGGT1, UHRF1, ULK1, ULK2, UNC13C, UPF1, UPRT, UQCRQ, URM1, USP1, USP10, USP24, USP28, UTP20, UTP25, UTP4, VAV2, VEZF1, VIPR2, VNN2, VSNL1, VWCE, WASHC2C, WDR11, WDR36, WDR64, WDR77, WIPF2, WIPI1, WNK4, WNT11, WSCD2, WTIP, XDH, XK, XPNPEP1, XPOT, YIPF5, YWHAQ, ZBTB25, ZBTB32, ZBTB47, ZBTB8A, ZC3H11A, ZC3HC1, ZDHHC13, ZDHHC2, ZFAND2B, ZFAND4, ZFP91, ZFPM1, ZFYVE9, ZMAT5, ZNF385D, ZNF407, ZNF593, ZNF740, ZNFX1, ZPR1, ZRANB3, ZYG11A, ZYX
